Paper: PMC8096545
Gene lists read by software from the paper's tables and supplementary files (Rummagene). Names were converted to human gene symbols, whatever the organism studied; row order is not kept.

Column: OMCL2021-5510230.nxml--Genes
Caption: London, UK in the QuantStudio™ 6 Flex System (Thermo Fisher Scientific, Waltham, MA, USA). **Table 1**  Primer sequences of qRT-PCRNFE2L2SOD1CATGCLCGSTAGPX1GSRβ-Actin
Genes (6): CAT, GCLC, GPX1, GSR, NFE2L2, SOD1
